Source: Rummagene, which extracts columns of genes from supplementary tables. Genes are given as human symbols even where the study used another organism, and not in the table's order.

Genes (8): ATP13A2 PLA2G6 FBXO7 PRKN SNCA PINK1 PARK7 LRRK2
Column: v1.xml-Table_1-Locus

Genes (10): GIGYF2 PINK1 PRKN FBXO7 LRRK2 ATP13A2 UCHL1 PLA2G6 PARK7 HTRA2
Column: v1.xml-Table_1-Gene

Paper: PMC5995146
